Source: Rummagene, which extracts columns of genes from supplementary tables. Genes are given as human symbols even where the study used another organism, and not in the table's order.

Genes (14): ACKR2 C12orf57 C2 C3 C4A C5 C6 C7 C9 CENPX DIO2 DIO3 MAB21L3 UBA7
Column: pone.0099016.s002.doc-0-Primer_no
Caption: IRs were confirmed by PCR amplification and Sanger sequencing using the primers listed in **Table S1**  Primers used for gap closure, assembly and junction verification. (DOC)  Click here for additional data file

Paper: PMC4049609
